Gene lists read by software from the paper's tables and supplementary files (Rummagene). Names were converted to human gene symbols, whatever the organism studied; row order is not kept.

Genes (5): FTO, METTL14, METTL3, VIRMA, ZC3H13
Column: ol-26-02-13922.pdf-2-Unnamed_1

Paper: PMC10326658
